Source: Rummagene, which extracts columns of genes from supplementary tables. Genes are given as human symbols even where the study used another organism, and not in the table's order.

Genes (11): AKT1 CSK FYN IGF1R JAK2 KDR MTOR PIK3CB PRKCD PTK2 RAF1
Column: Datasheet1.pdf-2-Unnamed_0

Paper: PMC13811873
